Paper: PMC8683200
Source: Rummagene, which extracts columns of genes from supplementary tables. Genes are given as human symbols even where the study used another organism, and not in the table's order.

Column: 1894160.f1.docx-0-Gene
Caption: Supplementary Table 1: genomic regions sequenced using the custom next-generation sequencing (NGS) panel  Click here for additional data file
Genes (12): PSMA4, SLC25A21, SEMA6D, DNMT3B, CHRNA4, CHRNA5, CHRNB4, CHRNA3, CADM2, IREB2, CYP2A6, HTR2B
